Paper: PMC10659633
Source: Rummagene, which extracts columns of genes from supplementary tables. Genes are given as human symbols even where the study used another organism, and not in the table's order.

Column: medi-102-e35923.nxml--Factors
Caption: analysis on 15 markers in training set to filter the independent prognostic factor. However, **3**  The multivariable Cox regression analysis on OSADAMTS8DCAF12L2PCDHA10PGK1SLC16A2TMEM233
Genes (6): ADAMTS8 DCAF12L2 PCDHA10 PGK1 SLC16A2 TMEM233
